Source: Rummagene, which extracts columns of genes from supplementary tables. Genes are given as human symbols even where the study used another organism, and not in the table's order.

Genes (99): ACTB ACTN4 ADAM22 ADGRA1 AK9 ALDH5A1 ARC ASRGL1 ATF6 ATP1A1 ATP1A2 ATP1A3 ATP1B1 ATP2A2 ATP2B2 ATP5F1A ATP6V0A1 ATP6V0D1 ATP6V1A ATP6V1H BAIAP2 BEGAIN CAMK2A CAMK2B CEND1 CKMT1A CLDN11 CLTC CNRIP1 COX6C CRMP1 DLG1 DLG2 DLG4 DLGAP1 DLGAP2 DLGAP3 DLGAP4 DPYSL2 DSP EEF1G GAPDH GDA GLUL GNAO1 GNB1 GPM6A GRIA2 GRIN1 GRIN2A GRIN2B GRM3 H2AX HSP90AB1 HSPA4L HSPA8 IDH3A IQSEC1 KCNA2 KCNJ4 LGI1 MAP1A MAP6 MAPK1 MBP MOG MYO18B NHERF1 NSF PGAM5 PKM PPP2R2A PPP3CA PPP3CB PRDX2 PRRT1 RTN1 SDHA SEPTIN8 SH3GL2 SLC17A7 SLC1A2 SLC25A3 SLC25A4 SLC3A2 SLC4A4 SLC6A1 SLC6A11 STX1A STX1B STXBP1 SYNGAP1 TKT TUBA1A TUBA4A TUBB TUBB4B UBB VDAC1
Column: mmc12.xlsx-Supplemental_Table_11-Unnamed_1
Caption: test of enrichment, was used. The results of the gene-based analysis are shown in **Table S11**  Table S11. Arc Gene Set Association with General Cognitive Ability, Related to Figure 2 and Table S1

Genes (96): ACTB ACTN4 ADAM22 ALDH5A1 ASRGL1 ATF6 ATP1A1 ATP1A2 ATP1A3 ATP1B1 ATP2A2 ATP2B2 ATP5F1A ATP6V0A1 ATP6V1A ATP6V1H BAIAP2 CAMK2A CAMK2B CEND1 CLTC CRMP1 DDR2 DLG1 DLG2 DLG4 DLGAP1 DLGAP2 DLGAP3 DLGAP4 DPYSL2 DSP GAPDH GDA GLUL GNAO1 GNB1 GPM6A GPM6B GRIA2 GRIA3 GRIA4 GRIN1 GRIN2A GRIN2B GRM3 H2AC1 H2AC12 H2AC20 H2AC21 H2AC25 H2AC7 H2AX H2AZ2 HSPA4L HSPA8 IDH3A IQSEC1 IQSEC2 KCNA2 KCNJ4 LGI1 MAP1A MAP6 MBP MOG MYO18B NHERF1 NSF PGAM5 PKM PPP2R2A PPP3CA PRDX2 RTN1 SDHA SEPTIN8 SLC1A2 SLC25A3 SLC3A2 SLC4A4 SLC6A1 SLC6A11 STX1A STX1B STXBP1 SYNGAP1 TKT TUBA1A TUBA3E TUBA4A TUBB4B UBA1 UBA52 UBC VDAC1
Column: mmc9.xlsx-Supplemental_Table_8-Unnamed_1
Caption: × 10−7, respectively; Table 1. All five datasets contributed to this enrichment (Table 1; **Tables S8**)  Table S8. Arc Gene Set Enrichment in Schizophrenia, Epilepsy, Autism, and Intellectual Disability, Related to Table 1

Genes (1954): AAK1 AARS1 AASDHPPT ABCB8 ABCC8 ABCD1 ABCD2 ABCD3 ABCF3 ABHD12 ABHD16A ABHD6 ABI1 ABI2 ABLIM1 ABLIM2 ABLIM3 ABR ACAA1 ACACA ACAD8 ACADVL ACAP2 ACAT1 ACBD5 ACKR1 ACLY ACO2 ACOT13 ACOT7 ACOT8 ACP1 ACSL1 ACSL3 ACSL4 ACSL6 ACTB ACTG1 ACTN1 ACTN2 ACTN3 ACTN4 ACTR1A ACTR1B ACTR2 ACTR3 ACYP2 ADAM11 ADAM22 ADAM23 ADCY5 ADD1 ADD2 ADD3 ADGRA1 ADGRB1 ADGRB2 ADGRB3 ADGRL1 ADGRL2 ADGRL3 ADGRV1 AFDN AFG3L2 AGAP1 AGAP2 AGAP3 AGK AGL AGO1 AGO2 AGPAT5 AHCY AHCYL1 AHNAK AHSA1 AIFM1 AIFM3 AIP AK1 AK3 AK5 AKAP1 AKAP12 AKAP5 AKR1A1 AKR1C1 AKR1C2 AKR7A2 ALDH16A1 ALDH1L1 ALDH2 ALDH3A2 ALDH4A1 ALDH5A1 ALDH6A1 ALDH7A1 ALDOA ALDOC ALG2 ALPL ALYREF AMER2 AMOT AMPD2 AMPH ANK1 ANK2 ANK3 ANKFY1 ANKRD24 ANKRD34B ANKS1B ANXA1 ANXA11 ANXA2 ANXA5 ANXA6 ANXA7 AP1B1 AP1G1 AP1M1 AP1S1 AP2A1 AP2A2 AP2B1 AP2M1 AP2S1 AP3B1 AP3B2 AP3D1 AP3M2 AP3S1 AP3S2 APC APOD APOE APOL2 APOO APOOL APPL1 APPL2 AQP1 AQP4 ARC ARCN1 ARF1 ARF3 ARF5 ARF6 ARFGAP2 ARFGAP3 ARFGEF2 ARHGAP1 ARHGAP21 ARHGAP23 ARHGAP26 ARHGAP32 ARHGAP33 ARHGAP35 ARHGAP39 ARHGAP44 ARHGDIA ARHGEF2 ARHGEF7 ARHGEF9 ARL8A ARL8B ARMC10 ARPC1A ARPC2 ARPC3 ARPC4 ARPC5L ARRB1 ARVCF ASAP1 ASIC1 ASTN1 ASTN2 ATAD1 ATAD3A ATAT1 ATIC ATL1 ATL2 ATP12A ATP13A1 ATP1A1 ATP1A2 ATP1A3 ATP1A4 ATP1B1 ATP1B2 ATP2A1 ATP2A2 ATP2B1 ATP2B2 ATP2B3 ATP2B4 ATP4A ATP5F1A ATP5F1B ATP5F1C ATP5F1D ATP5ME ATP5MF ATP5MG ATP5MK ATP5PB ATP5PD ATP5PO ATP6AP1 ATP6AP2 ATP6V0A1 ATP6V0D1 ATP6V1A ATP6V1B1 ATP6V1B2 ATP6V1C1 ATP6V1D ATP6V1E1 ATP6V1E2 ATP6V1F ATP6V1G1 ATP6V1G2 ATP6V1H ATP8A1 ATP8A2 ATP9A ATXN10 ATXN2 AUH B3GALT6 B3GAT3 BAALC BAG3 BAG5 BAG6 BAIAP2 BASP1 BCAN BCAS1 BCAS3 BCKDK BCL2L13 BCR BDH1 BEGAIN BIN1 BLOC1S2 BLVRB BRI3BP BRK1 BRSK1 BRSK2 BSG BSN BTBD17 BTBD8 C1QBP C1QC C1QTNF4 C1orf198 C1orf21 C2CD2L C2CD4C C2CD5 C2orf72 C3 CA1 CA2 CA4 CACNA1A CACNA1B CACNA1E CACNA2D1 CACNA2D2 CACNA2D3 CACNB1 CACNB3 CACNB4 CACNG2 CACNG3 CACNG8 CACYBP CAD CADM4 CADPS CALCOCO1 CALM1 CALM2 CALM3 CAMK2A CAMK2B CAMK2D CAMK2G CAMKK1 CAMKK2 CAMKV CAMSAP1 CAMSAP3 CAND1 CAND2 CAP1 CAP2 CAPG CAPN1 CAPN5 CAPRIN1 CAPZA1 CAPZA2 CAPZB CARMIL1 CASK CASKIN1 CBR1 CBR3 CC2D1A CCDC124 CCDC127 CCDC22 CCDC47 CCDC88A CCDC92 CCDC93 CCNY CCSAP CCT2 CCT3 CCT4 CCT5 CCT6A CCT6B CCT7 CCT8 CD59 CD9 CDC42 CDC42BPA CDC42BPB CDC42EP4 CDC50A CDH10 CDH11 CDH13 CDH2 CDH4 CDIPT CDK12 CDK16 CDK17 CDK18 CDK5 CDK5R1 CDK5RAP3 CDKL5 CELF2 CEND1 CEP170 CEP170B CFL1 CFL2 CHCHD3 CHCHD6 CHL1 CHMP1A CHMP1B CHMP2A CHMP4B CHMP6 CHRM1 CHTF8 CISD1 CISD3 CIT CKAP4 CKAP5 CKB CKMT1B CLASP1 CLASP2 CLCN6 CLIP1 CLIP2 CLIP3 CLMN CLSTN1 CLTA CLTB CLTC CLU CMAS CMC1 CMPK1 CMTM4 CNDP2 CNKSR2 CNP CNTN1 CNTN2 CNTN3 CNTN6 CNTNAP1 CNTNAP2 COASY COBL COG3 COPA COPG1 COQ10B CORO1A CORO1B CORO1C CORO2A CORO2B COX4I1 COX5A COX5B COX6B1 COX6C COX7A2L COXFA4 CPNE5 CPNE6 CPT1A CRACDL CRAT CRIP2 CRKL CRMP1 CRTAC1 CRYAB CRYM CRYZ CS CSE1L CSNK1A1 CSNK1D CSNK1E CSNK2A1 CSNK2A2 CSPG5 CSRP1 CST3 CTBP1 CTNNA1 CTNNA2 CTNNB1 CTNND1 CTNND2 CTTN CTTNBP2 CYB5B CYB5R1 CYB5R3 CYBRD1 CYC1 CYCS CYFIP1 CYFIP2 CYLD CYP46A1 CYRIA CYRIB CYTH1 CYTH2 CYTH3 DAAM1 DAAM2 DAB2IP DACT3 DAD1 DAGLA DAPK1 DARS1 DBN1 DBNL DBT DCAKD DCLK1 DCLK2 DCTN1 DCTN2 DCTN3 DCTN4 DCUN1D3 DCX DDAH1 DDN DDOST DDRGK1 DDX1 DDX17 DDX3X DDX5 DDX6 DECR1 DECR2 DES DGKB DGKE DGKI DGKZ DGLUCY DHRS4 DHRS7B DHX15 DHX29 DHX30 DHX57 DIP2B DIRAS2 DLAT DLD DLG1 DLG2 DLG3 DLG4 DLGAP1 DLGAP2 DLGAP3 DLGAP4 DLST DMD DMTN DMWD DMXL2 DNAJA1 DNAJA2 DNAJA3 DNAJB1 DNAJB12 DNAJB2 DNAJB4 DNAJB5 DNAJB6 DNAJC11 DNAJC13 DNAJC19 DNAJC6 DNM1 DNM1L DNM2 DNM3 DOCK1 DOCK10 DOCK2 DOCK3 DOCK4 DOCK5 DOCK7 DOCK9 DPM1 DPP10 DPP6 DPYSL2 DPYSL3 DPYSL4 DSP DST DSTN DTNA DUSP3 DYNC1H1 DYNC1I1 DYNC1I2 DYNC1LI1 DYNC1LI2 DYNLL1 DYNLL2 DYNLRB1 DYNLRB2 DZANK1 ECI2 EDARADD EEA1 EEF1A1 EEF1A2 EEF1B2 EEF1D EEF1G EEF2 EEPD1 EFHD2 EFR3A EFR3B EHD1 EHD3 EHD4 EIF2A EIF2AK2 EIF2S1 EIF3C EIF4A2 EIF4A3 EIF4G1 EIF4G3 ELAVL1 ELAVL3 ELAVL4 ELFN1 ELFN2 ELMO1 ELMO2 EMC1 EMC10 EMC2 EMC3 EMC4 EMC8 EMD ENAH ENO1 ENO2 ENO3 ENPP6 EPB41 EPB41L1 EPB41L2 EPB41L3 EPB42 EPDR1 EPHA4 EPN2 EPPK1 EPRS1 EPS15 EPS15L1 EPS8 EPX ERBIN ERC1 ERC2 ERLIN1 ERLIN2 ESYT1 ESYT2 ETFB EVL EXOC1 EXOC2 EXOC3 EXOC4 EXOC5 EXOC6 EXOC6B EXOC7 EXOC8 EZR FAAH FABP3 FABP7 FAM107A FAM120A FAM120C FAM131B FAM171A1 FAM171A2 FAM171B FAM241B FAM81A FARP1 FARSA FARSB FASN FAU FBXO2 FBXO41 FBXO6 FDPS FECH FGB FGF2 FGG FH FIS1 FKBP15 FKBP1B FKBP4 FKBP8 FLII FLNA FLOT1 FLOT2 FMN2 FMNL1 FMNL2 FMNL3 FMR1 FN3K FNBP1L FRMPD3 FRRS1L FRS2 FRY FRYL FSCN1 FSD1 FTH1 FUT8 FXR1 FXR2 FYN G3BP2 G6PD GABARAPL2 GABBR1 GABBR2 GABRA1 GABRA2 GABRA3 GABRA4 GABRB1 GABRB2 GABRB3 GAD1 GAK GALNT17 GAP43 GAPDH GAPDHS GAPVD1 GAS2L1 GAS7 GCN1 GDAP1 GDAP1L1 GDI1 GDI2 GFAP GFRA2 GGA3 GIPC1 GIT1 GJA1 GK GLG1 GLIPR2 GLOD4 GLS GLUD1 GLUL GNA11 GNA13 GNA14 GNAI1 GNAI2 GNAI3 GNAL GNAO1 GNAQ GNAS GNAZ GNB1 GNB2 GNB3 GNB4 GNB5 GNG12 GNG2 GNG3 GNG7 GNL1 GNPAT GOLGA7B GOLGB1 GOT1 GOT2 GPC1 GPC4 GPD2 GPHN GPI GPM6A GPM6B GPR158 GPRC5B GPRIN1 GPRIN3 GPSM1 GPX1 GPX4 GRHPR GRIA1 GRIA2 GRIA3 GRIA4 GRIN1 GRIN2A GRIN2B GRIN2D GRIP1 GRIP2 GRK2 GRK6 GRM2 GRM3 GRM5 GSK3B GSN GSTK1 GSTM2 GSTM3 GSTO1 GSTP1 GTPBP1 GUCY1A2 GUCY1B1 GUK1 H1-0 H1-2 H1-3 H1-4 H1-5 HABP4 HACD3 HADH HADHA HADHB HAPLN1 HAPLN2 HAPLN3 HAPLN4 HARS2 HAX1 HCK HCN1 HCN2 HDAC11 HDLBP HECW1 HECW2 HEPACAM HGS HIBCH HIGD1A HIP1 HIP1R HK1 HMOX2 HNRNPA0 HNRNPA1 HNRNPA2B1 HNRNPK HNRNPM HOMER1 HOMER2 HOMER3 HOOK3 HP1BP3 HPCA HRAS HSD17B12 HSD17B4 HSD17B8 HSDL1 HSDL2 HSP90AA1 HSP90AB1 HSP90B1 HSPA12A HSPA1A HSPA1B HSPA1L HSPA2 HSPA4 HSPA4L HSPA5 HSPA6 HSPA8 HSPA9 HSPB1 HSPB8 HSPD1 HSPH1 HTT HYCC2 IARS1 ICAM5 IDH2 IDH3A IDH3B IDH3G IGLON5 IGSF21 IGSF8 IGSF9B IL1RAPL1 ILDR2 IMMT IMPA1 INA INF2 INPP4A INPP5A IPO4 IPO5 IPO7 IQGAP1 IQSEC1 IQSEC2 IQSEC3 IRGQ ITM2B ITM2C ITPKA ITPR1 ITPR2 ITPR3 ITSN1 ITSN2 JAKMIP1 JAKMIP2 JCAD JPH3 JPH4 JUP KALRN KANK2 KARS1 KBTBD11 KCNA1 KCNA2 KCNA3 KCNAB1 KCNAB2 KCNAB3 KCNB1 KCND2 KCNIP2 KCNIP4 KCNMA1 KCNQ2 KCTD12 KCTD16 KCTD8 KGD4 KHDRBS1 KIAA0408 KIAA0513 KIAA0930 KIAA1549 KIAA1549L KIDINS220 KIF17 KIF1A KIF20B KIF21A KIF2A KIF2B KIF2C KIF3A KIF5A KIF5B KIF5C KLC1 KLC2 KPNA1 KPNB1 KRAS KRIT1 KTN1 L1CAM LAMTOR1 LANCL1 LANCL2 LAP3 LARP1 LASP1 LCP1 LDHA LDHB LETM1 LGALS8 LGI1 LGI3 LIMA1 LIMCH1 LIN7A LIN7B LIN7C LINGO1 LIPE LLGL1 LMNB2 LMO7 LMTK2 LMTK3 LNPK LONP1 LPCAT4 LRFN1 LRP1 LRPPRC LRRC40 LRRC47 LRRC57 LRRC59 LRRC7 LRRC73 LRRC8A LRRC8C LRRFIP1 LRRTM1 LRRTM2 LRRTM3 LRRTM4 LRSAM1 LSAMP LSM11 LY6H LYN LYNX1 LYSMD1 LZTS1 LZTS2 MACF1 MACROD1 MADD MAG MAGI2 MAGI3 MAL2 MAOA MAOB MAP1A MAP1B MAP1LC3A MAP1S MAP2 MAP2K1 MAP2K2 MAP4 MAP4K3 MAP4K4 MAP6 MAP6D1 MAP7 MAP7D1 MAP7D2 MAP9 MAPK1 MAPK3 MAPK8IP3 MAPRE1 MAPRE2 MAPRE3 MAPT MARCKSL1 MARK1 MARK2 MARK3 MARK4 MAST3 MATN4 MBP MCCC1 MCCC2 MCU MDGA2 MDH1 MDH2 MFF MFN2 MGLL MIB2 MICAL3 MICU3 MINK1 MLC1 MLEC MLF2 MLIP MOG MOGS MPO MPP1 MPP2 MPP3 MPP7 MPRIP MRAS MSN MT-CO2 MTARC2 MTCH1 MTCH2 MTDH MTFR1L MTHFD1 MTHFD1L MTMR1 MTSS2 MTX1 MTX3 MVP MYCBP2 MYEF2 MYH10 MYH11 MYH14 MYH9 MYL12B MYL6 MYL6B MYO18A MYO1B MYO1C MYO1D MYO1E MYO1F MYO5A MYO6 NAP1L4 NAPA NAPB NAPG NAT14 NAV1 NBEA NCALD NCAM1 NCAM2 NCAN NCDN NCKAP1 NCKAP1L NCKIPSD NCLN NDEL1 NDRG1 NDRG2 NDUFA10 NDUFA12 NDUFA13 NDUFA2 NDUFA5 NDUFA6 NDUFA7 NDUFA8 NDUFA9 NDUFB10 NDUFB11 NDUFB3 NDUFB4 NDUFB6 NDUFB7 NDUFB8 NDUFB9 NDUFS1 NDUFS2 NDUFS3 NDUFS6 NDUFS7 NDUFV1 NDUFV2 NEBL NECAB2 NECAP1 NEFH NEFL NEFM NEGR1 NEO1 NF1 NFASC NGEF NHERF2 NHSL2 NHSL3 NINJ2 NIPSNAP1 NIPSNAP2 NLGN2 NLGN3 NME1 NME3 NNT NOMO1 NONO NOS1 NPEPPS NPM1 NPTN NPTX1 NRAS NRCAM NRGN NRN1 NRXN1 NRXN2 NRXN3 NSF NSFL1C NSMF NT5C1B NT5DC3 NT5E NTM NTNG2 NUDCD2 NUMB NUMBL NWD2 NYAP1 OCIAD2 OGDH OGDHL OGT OLA1 OLFM1 OLFM2 OLFM3 OMG OPA1 OPA3 OPCML OXCT1 OXR1 PA2G4 PABPC1 PABPC3 PABPC4 PACS1 PACSIN1 PACSIN2 PACSIN3 PADI2 PAG1 PAICS PAK1 PAK5 PAK6 PALM PALM2AKAP2 PAM PAM16 PANX2 PARK7 PARP1 PBXIP1 PC PCBP1 PCBP2 PCCA PCDH1 PCDH10 PCDH7 PCDHA11 PCDHA4 PCDHGC5 PCLO PCMT1 PDCD6IP PDE1A PDE1B PDE2A PDE4B PDE8A PDE8B PDHA1 PDHB PDHX PDIA3 PDIA6 PDK3 PDPK1 PDXK PDXP PEA15 PEBP1 PEX10 PEX11B PEX12 PEX14 PEX2 PEX3 PEX5 PFKL PFKM PFKP PFN1 PGAM1 PGAM5 PGD PGK1 PGM2L1 PHACTR1 PHB1 PHB2 PHGDH PHLDB1 PHYHIP PI4KA PICALM PIN1 PIP4K2A PIP4K2B PIP5K1C PITPNA PITPNM1 PITPNM2 PKM PKN1 PKP4 PLA2G4E PLCB1 PLCB4 PLCD1 PLCD3 PLCG1 PLCL2 PLD2 PLD3 PLEC PLEKHA1 PLEKHA5 PLEKHA6 PLEKHA7 PLGRKT PLLP PLP1 PLPBP PLPP3 PLXNA1 PLXNA2 PLXNA3 PLXNA4 PLXNC1 PMVK PNKD PNPLA6 POMGNT2 POR PPFIA1 PPFIA2 PPFIA3 PPFIA4 PPIA PPIB PPID PPIL1 PPL PPM1H PPP1CA PPP1CB PPP1CC PPP1R12A PPP1R12B PPP1R1B PPP1R21 PPP1R7 PPP1R9A PPP1R9B PPP2R1A PPP2R5B PPP2R5D PPP2R5E PPP3CA PPP3CB PRAF2 PRDX1 PRDX2 PRDX5 PRDX6 PREB PREX1 PRICKLE1 PRICKLE2 PRKACB PRKAR1A PRKAR1B PRKAR2A PRKAR2B PRKCA PRKCB PRKCE PRKCG PRKDC PRKG2 PRKRA PRMT5 PRMT8 PRODH PRPH PRPS1 PRR7 PRRC2A PRRC2C PRRT1 PRRT2 PSD PSD3 PSMB6 PSMC1 PSMD11 PSMD14 PSMD2 PSMD7 PTK2 PTK2B PTN PTPN11 PTPN23 PTPRD PTPRF PTPRS PTPRT PTPRZ1 PURA PURB PURG PYCR2 PYCR3 PYGB PYGM PYM1 QDPR QKI RAB10 RAB11B RAB11FIP2 RAB11FIP5 RAB13 RAB14 RAB15 RAB18 RAB1A RAB1B RAB21 RAB35 RAB3A RAB3B RAB3C RAB3GAP1 RAB3GAP2 RAB4B RAB5A RAB5B RAB5C RAB6A RAB6B RAB7A RAB8B RAC1 RALA RALGAPA1 RALGAPB RANGAP1 RAP1A RAP1GAP RAP1GDS1 RAP2A RAP2B RAP2C RAPGEF2 RAPGEF4 RAPGEF6 RAPH1 RARS1 RASA3 RASA4 RASAL1 RASAL2 RASGRF2 RBM14 RBX1 RDH14 RDX REEP2 REEP5 RELCH REPS2 RFTN1 RGS12 RGS19 RGS20 RGS7 RGS7BP RGS8 RGS9 RHOA RHOB RHOG RHOT1 RHOT2 RIC8A RIMBP2 RIMS1 RIMS2 RIMS4 RIN1 RMC1 RMDN3 RNF11 ROBO2 ROCK1 ROCK2 ROGDI RP2 RPH3A RPL10 RPL10A RPL11 RPL12 RPL13 RPL13A RPL14 RPL17 RPL18A RPL19 RPL21 RPL23 RPL23A RPL24 RPL26 RPL27 RPL27A RPL28 RPL29 RPL3 RPL30 RPL31 RPL32 RPL34 RPL35 RPL35A RPL36 RPL38 RPL4 RPL5 RPL6 RPL7 RPL7A RPL8 RPL9 RPLP0 RPLP2 RPN1 RPN2 RPS10 RPS11 RPS13 RPS14 RPS15 RPS15A RPS16 RPS17 RPS18 RPS19 RPS2 RPS20 RPS23 RPS24 RPS25 RPS27 RPS28 RPS3 RPS3A RPS4X RPS5 RPS6 RPS8 RPS9 RPSA RRAS2 RRBP1 RTCB RTN1 RTN3 RTN4 RTN4R RTN4RL2 RUFY3 RYR2 RYR3 S1PR1 SACM1L SACS SAMM50 SAR1A SARM1 SBF1 SBF2 SCAI SCCPDH SCD5 SCFD1 SCIN SCN2A SCN2B SCRIB SCRN1 SDCBP SDHB SEC13 SEC14L2 SEC22B SEC23A SEC24C SEC31A SEC61A2 SEC61B SEMA7A SERBP1 SESTD1 SFN SFPQ SFXN1 SFXN3 SFXN5 SGCD SGIP1 SGSM1 SH3GL1 SH3GL2 SH3GL3 SH3GLB2 SH3KBP1 SH3PXD2A SHANK1 SHANK2 SHANK3 SHFL SHISA6 SHISA7 SHMT2 SHTN1 SIPA1L1 SIPA1L2 SIRPA SIRT2 SKIC2 SKIC3 SKP1 SLAIN2 SLC12A2 SLC12A5 SLC17A7 SLC1A2 SLC1A3 SLC25A1 SLC25A11 SLC25A12 SLC25A13 SLC25A18 SLC25A22 SLC25A3 SLC25A31 SLC25A4 SLC25A46 SLC25A5 SLC25A6 SLC27A1 SLC27A4 SLC2A1 SLC3A2 SLC4A1 SLC4A10 SLC4A4 SLC4A7 SLC6A1 SLC7A11 SLC8A2 SLIRP SLK SMC1A SMPD3 SNAP23 SNAP25 SNAP47 SNAP91 SND1 SNPH SNTA1 SNTB1 SNTB2 SNX1 SNX12 SNX2 SNX27 SNX3 SNX4 SNX5 SNX6 SNX9 SORBS1 SORBS2 SORCS2 SPATA2L SPECC1 SPEG SPHKAP SPIRE1 SPTAN1 SPTB SPTBN1 SPTBN2 SPTBN4 SRC SRCIN1 SRGAP3 SRI SRPK2 SRPRA SRPRB SSBP1 SSR3 SST STAT1 STIP1 STK32C STK38L STK39 STOM STOML2 STRAP STRN STRN3 STRN4 STUB1 STUM STX12 STX16 STX1A STX1B STX4 STX6 STX7 STXBP1 STXBP3 STXBP5 SUCLA2 SUCLG1 SV2A SVIP SYBU SYN1 SYN2 SYN3 SYNCRIP SYNE1 SYNGAP1 SYNGR3 SYNJ1 SYNM SYNPO SYP SYT1 SYT11 SYT2 SYT3 SYT5 SYT7 TACC1 TAGLN2 TAGLN3 TALDO1 TAMALIN TAMM41 TAOK1 TAOK2 TARS3 TBC1D10B TBC1D17 TBC1D24 TBCB TBCD TBK1 TBL2 TCP1 TCP11L1 TDRKH TENM4 TFAM THEM6 THSD7A THY1 TIMM13 TIMM29 TIMM44 TIMM50 TJP1 TJP2 TKT TLN1 TLN2 TMCO1 TMED10 TMEM109 TMEM121B TMEM126A TMEM132B TMEM163 TMEM214 TMEM245 TMEM256 TMEM35A TMEM63B TMOD1 TMOD2 TMX2 TNC TNPO1 TNR TOLLIP TOM1 TOM1L2 TOMM20 TOMM34 TOMM40L TOMM70 TP53I11 TPGS1 TPI1 TPM1 TPM3 TPM4 TPP1 TPPP TRAF3 TRAP1 TRAPPC14 TRAPPC3 TRAPPC9 TRIM2 TRIM3 TRIM32 TRIM46 TRIO TRPV2 TSC2 TSC22D4 TSG101 TTC7B TUBA1A TUBA1B TUBA4A TUBB TUBB2A TUBB2B TUBB3 TUBB4B TUBG1 TUBG2 TUFM TUSC3 TWF1 TXNL1 UBA1 UBASH3B UBC UBE2M UBE2N UBE2V2 UBE3B UBE3C UBE4A UBL4A UBR4 UBXN6 UCHL1 UFL1 UGP2 UNC13A UNC13B UNC13C UPF1 UQCRB UQCRC1 UQCRC2 UQCRFS1 USO1 USP14 USP15 USP31 USP5 USP9X VAC14 VAMP1 VAMP2 VAMP3 VANGL2 VAPA VAPB VARS1 VAT1 VCAN VCL VCP VCPIP1 VDAC1 VDAC2 VDAC3 VGF VIM VPS11 VPS13A VPS16 VPS18 VPS29 VPS33A VPS35 VPS39 VPS41 VPS45 VPS4A VPS52 VPS53 VPS8 VPS9D1 VSNL1 VTA1 VTI1A VTI1B WASF1 WASF2 WASF3 WASHC4 WASHC5 WASL WDR1 WDR20 WDR37 WDR47 WDR48 WDR7 WDR91 WFS1 WIPF2 WIPF3 WNK1 WNK2 WWP1 XPO1 XPO7 YARS1 YES1 YKT6 YTHDC2 YTHDF1 YTHDF2 YTHDF3 YWHAB YWHAE YWHAG YWHAH YWHAQ YWHAZ ZC2HC1A ZDHHC8 ZFPL1 ZNF365
Column: mmc3.xlsx-Supplemental_Table_2-Unnamed_4
Caption: human show that 87% (92 of 107) of Arc-interacting proteins were conserved between species (**Table S2**)  Table S2. The Human Arc Proteome, Related to Figure 2

Genes (1972): AAK1 AARS1 AASDHPPT ABCB8 ABCC8 ABCD1 ABCD2 ABCD3 ABCF3 ABHD12 ABHD16A ABHD6 ABI1 ABI2 ABLIM1 ABLIM2 ABLIM3 ABR ACAA1 ACACA ACAD8 ACADVL ACAP2 ACAT1 ACBD5 ACKR1 ACLY ACO2 ACOT13 ACOT7 ACOT8 ACP1 ACSL1 ACSL3 ACSL4 ACSL6 ACTB ACTG1 ACTN1 ACTN2 ACTN3 ACTN4 ACTR1A ACTR1B ACTR2 ACTR3 ACYP2 ADAM11 ADAM22 ADAM23 ADCY5 ADD1 ADD2 ADD3 ADGRA1 ADGRB1 ADGRB2 ADGRB3 ADGRL1 ADGRL2 ADGRL3 ADGRV1 AFDN AFG3L2 AGAP1 AGAP2 AGAP3 AGK AGL AGO1 AGO2 AGPAT5 AHCY AHCYL1 AHNAK AHSA1 AIFM1 AIFM3 AIP AK1 AK3 AK5 AKAP1 AKAP12 AKAP5 AKR1A1 AKR1C1 AKR1C2 AKR7A2 ALDH16A1 ALDH1L1 ALDH2 ALDH3A2 ALDH4A1 ALDH5A1 ALDH6A1 ALDH7A1 ALDOA ALDOC ALG2 ALPL ALYREF AMER2 AMOT AMPD2 AMPH ANK1 ANK2 ANK3 ANKFY1 ANKRD24 ANKRD34B ANKS1B ANXA1 ANXA11 ANXA2 ANXA5 ANXA6 ANXA7 AP1B1 AP1G1 AP1M1 AP1S1 AP2A1 AP2A2 AP2B1 AP2M1 AP2S1 AP3B1 AP3B2 AP3D1 AP3M2 AP3S1 AP3S2 APC APOD APOE APOL2 APOO APOOL APPL1 APPL2 AQP1 AQP4 ARC ARCN1 ARF1 ARF3 ARF5 ARF6 ARFGAP2 ARFGAP3 ARFGEF2 ARHGAP1 ARHGAP21 ARHGAP23 ARHGAP26 ARHGAP32 ARHGAP33 ARHGAP35 ARHGAP39 ARHGAP44 ARHGDIA ARHGEF2 ARHGEF7 ARHGEF9 ARL8A ARL8B ARMC10 ARPC1A ARPC2 ARPC3 ARPC4 ARPC5L ARRB1 ARVCF ASAP1 ASIC1 ASTN1 ASTN2 ATAD1 ATAD3A ATAT1 ATIC ATL1 ATL2 ATP12A ATP13A1 ATP1A1 ATP1A2 ATP1A3 ATP1A4 ATP1B1 ATP1B2 ATP2A1 ATP2A2 ATP2B1 ATP2B2 ATP2B3 ATP2B4 ATP4A ATP5F1A ATP5F1B ATP5F1C ATP5F1D ATP5ME ATP5MF ATP5MG ATP5MK ATP5PB ATP5PD ATP5PO ATP6AP1 ATP6AP2 ATP6V0A1 ATP6V0D1 ATP6V1A ATP6V1B1 ATP6V1B2 ATP6V1C1 ATP6V1D ATP6V1E1 ATP6V1E2 ATP6V1F ATP6V1G1 ATP6V1G2 ATP6V1H ATP8A1 ATP8A2 ATP9A ATXN10 ATXN2 AUH B3GALT6 B3GAT3 BAALC BAG3 BAG5 BAG6 BAIAP2 BASP1 BCAN BCAS1 BCAS3 BCKDK BCL2L13 BCR BDH1 BEGAIN BIN1 BLOC1S2 BLVRB BRI3BP BRINP1 BRK1 BRSK1 BRSK2 BSG BSN BTBD17 C1QBP C1QC C1QTNF4 C1orf198 C1orf21 C2CD2L C2CD4C C2CD5 C2orf72 C3 CA1 CA2 CA4 CACNA1A CACNA1B CACNA1E CACNA2D1 CACNA2D2 CACNA2D3 CACNB1 CACNB3 CACNB4 CACNG2 CACNG3 CACNG8 CACYBP CAD CADM4 CADPS CALCOCO1 CALM1 CALM2 CALM3 CAMK2A CAMK2B CAMK2D CAMK2G CAMKK1 CAMKK2 CAMKV CAMSAP1 CAMSAP3 CAND1 CAND2 CAP1 CAP2 CAPG CAPN1 CAPN5 CAPRIN1 CAPZA1 CAPZA2 CAPZB CARMIL1 CASK CASKIN1 CBR1 CBR3 CC2D1A CCDC124 CCDC127 CCDC22 CCDC47 CCDC88A CCDC92 CCDC93 CCNY CCSAP CCT2 CCT3 CCT4 CCT5 CCT6A CCT6B CCT7 CCT8 CD59 CD9 CDC42 CDC42BPA CDC42BPB CDC42EP4 CDC50A CDH10 CDH11 CDH13 CDH2 CDH4 CDIPT CDK12 CDK16 CDK17 CDK18 CDK5 CDK5R1 CDK5RAP3 CDKL5 CELF2 CEND1 CEP170 CEP170B CFL1 CFL2 CHCHD3 CHCHD6 CHL1 CHMP1A CHMP1B CHMP2A CHMP4B CHMP6 CHRM1 CHTF8 CISD1 CISD3 CIT CKAP4 CKAP5 CKB CKMT1B CLASP1 CLASP2 CLCN6 CLIP1 CLIP2 CLIP3 CLMN CLSTN1 CLTA CLTB CLTC CLU CMAS CMC1 CMPK1 CMTM4 CNDP2 CNKSR2 CNP CNTN1 CNTN2 CNTN3 CNTN6 CNTNAP1 CNTNAP2 COASY COBL COG3 COPA COPG1 COQ10B CORO1A CORO1B CORO1C CORO2A CORO2B COX4I1 COX5A COX5B COX6B1 COX6C COX7A2L COXFA4 CPNE5 CPNE6 CPT1A CRACDL CRAT CRIP2 CRKL CRMP1 CRTAC1 CRYAB CRYM CRYZ CS CSE1L CSNK1A1 CSNK1D CSNK1E CSNK2A1 CSNK2A2 CSPG5 CSRP1 CST3 CTBP1 CTNNA1 CTNNA2 CTNNB1 CTNND1 CTNND2 CTTN CTTNBP2 CYB5B CYB5R1 CYB5R3 CYBRD1 CYC1 CYCS CYFIP1 CYFIP2 CYLD CYP46A1 CYRIA CYRIB CYTH1 CYTH2 CYTH3 DAAM1 DAAM2 DAB2IP DACT3 DAD1 DAGLA DAPK1 DARS1 DBN1 DBNL DBT DCAKD DCLK1 DCLK2 DCTN1 DCTN2 DCTN3 DCTN4 DCUN1D3 DCX DDAH1 DDN DDOST DDRGK1 DDX1 DDX17 DDX3X DDX5 DDX6 DECR1 DECR2 DES DGKB DGKE DGKI DGKZ DGLUCY DHRS4 DHRS7B DHX15 DHX29 DHX30 DHX57 DIP2B DIRAS2 DLAT DLD DLG1 DLG2 DLG3 DLG4 DLGAP1 DLGAP2 DLGAP3 DLGAP4 DLST DMD DMTN DMWD DMXL2 DNAJA1 DNAJA2 DNAJA3 DNAJB1 DNAJB12 DNAJB2 DNAJB4 DNAJB5 DNAJB6 DNAJC11 DNAJC13 DNAJC19 DNAJC6 DNM1 DNM1L DNM2 DNM3 DOCK1 DOCK10 DOCK2 DOCK3 DOCK4 DOCK5 DOCK7 DOCK9 DPM1 DPP10 DPP6 DPYSL2 DPYSL3 DPYSL4 DSP DST DSTN DTNA DUSP3 DYNC1H1 DYNC1I1 DYNC1I2 DYNC1LI1 DYNC1LI2 DYNLL1 DYNLL2 DYNLRB1 DYNLRB2 DZANK1 ECI2 EDARADD EEA1 EEF1A1 EEF1A2 EEF1B2 EEF1D EEF1G EEF2 EEPD1 EFHD2 EFR3A EFR3B EHD1 EHD3 EHD4 EIF2A EIF2AK2 EIF2S1 EIF3C EIF4A2 EIF4A3 EIF4G1 EIF4G3 ELAVL1 ELAVL3 ELAVL4 ELFN1 ELFN2 ELMO1 ELMO2 EMC1 EMC10 EMC2 EMC3 EMC4 EMC8 EMD ENAH ENO1 ENO2 ENO3 ENPP6 EPB41 EPB41L1 EPB41L2 EPB41L3 EPB42 EPDR1 EPHA4 EPN2 EPPK1 EPRS1 EPS15 EPS15L1 EPS8 EPX ERBIN ERC1 ERC2 ERLIN1 ERLIN2 ESYT1 ESYT2 ETFB EVL EXOC1 EXOC2 EXOC3 EXOC4 EXOC5 EXOC6 EXOC6B EXOC7 EXOC8 EZR FAAH FABP3 FABP7 FAM107A FAM120A FAM120C FAM131B FAM171A1 FAM171A2 FAM171B FAM241B FAM81A FARP1 FARSA FARSB FASN FAU FBXO2 FBXO41 FBXO6 FDPS FECH FGB FGF2 FGG FH FIS1 FKBP15 FKBP1B FKBP4 FKBP8 FLII FLNA FLOT1 FLOT2 FMN2 FMNL1 FMNL2 FMNL3 FMR1 FN3K FNBP1L FRMPD3 FRRS1L FRS2 FRY FRYL FSCN1 FSD1 FTH1 FUT8 FXR1 FXR2 FYN G3BP2 G6PD GABARAPL2 GABBR1 GABBR2 GABRA1 GABRA2 GABRA3 GABRA4 GABRB1 GABRB2 GABRB3 GAD1 GAK GALNT17 GAP43 GAPDH GAPDHS GAPVD1 GAS2L1 GAS7 GCN1 GDAP1 GDAP1L1 GDI1 GDI2 GFAP GFRA2 GGA3 GIPC1 GIT1 GJA1 GK GLG1 GLIPR2 GLOD4 GLS GLUD1 GLUL GNA11 GNA13 GNA14 GNAI1 GNAI2 GNAI3 GNAL GNAO1 GNAQ GNAS GNAZ GNB1 GNB2 GNB3 GNB4 GNB5 GNG12 GNG2 GNG3 GNG7 GNL1 GNPAT GOLGA7B GOLGB1 GOT1 GOT2 GPC1 GPC4 GPD2 GPHN GPI GPM6A GPM6B GPR158 GPRC5B GPRIN1 GPRIN3 GPSM1 GPX1 GPX4 GRHPR GRIA1 GRIA2 GRIA3 GRIA4 GRIN1 GRIN2A GRIN2B GRIN2D GRIP1 GRIP2 GRK2 GRK6 GRM2 GRM3 GRM5 GSK3B GSN GSTK1 GSTM2 GSTM3 GSTO1 GSTP1 GTPBP1 GUCY1A2 GUCY1B1 GUK1 H1-0 H1-2 H1-3 H1-4 H1-5 HABP4 HACD3 HADH HADHA HADHB HAPLN1 HAPLN2 HAPLN3 HAPLN4 HARS2 HAX1 HCK HCN1 HCN2 HDAC11 HDLBP HECW1 HECW2 HEPACAM HGS HIBCH HIGD1A HIP1 HIP1R HK1 HMOX2 HNRNPA0 HNRNPA1 HNRNPA2B1 HNRNPK HNRNPM HOMER1 HOMER2 HOMER3 HOOK3 HP1BP3 HPCA HRAS HSD17B12 HSD17B4 HSD17B8 HSDL1 HSDL2 HSP90AA1 HSP90AB1 HSP90B1 HSPA12A HSPA1A HSPA1B HSPA1L HSPA2 HSPA4 HSPA4L HSPA5 HSPA6 HSPA8 HSPA9 HSPB1 HSPB8 HSPD1 HSPH1 HTT HYCC2 IARS1 ICAM5 IDH2 IDH3A IDH3B IDH3G IGLON5 IGSF21 IGSF8 IGSF9B IL1RAPL1 ILDR2 IMMT IMPA1 INA INF2 INPP4A INPP5A IPO4 IPO5 IPO7 IQGAP1 IQSEC1 IQSEC2 IQSEC3 IRGQ IST1 ITM2B ITM2C ITPKA ITPR1 ITPR2 ITPR3 ITSN1 ITSN2 JAKMIP1 JAKMIP2 JCAD JPH3 JPH4 JUP KALRN KANK2 KARS1 KBTBD11 KCNA1 KCNA2 KCNA3 KCNAB1 KCNAB2 KCNAB3 KCNB1 KCND2 KCNIP2 KCNIP4 KCNMA1 KCNQ2 KCTD12 KCTD16 KCTD8 KGD4 KHDRBS1 KIAA0408 KIAA0513 KIAA0930 KIAA1549 KIAA1549L KIDINS220 KIF17 KIF1A KIF20B KIF21A KIF2A KIF2B KIF2C KIF3A KIF5A KIF5B KIF5C KLC1 KLC2 KPNA1 KPNB1 KRAS KRIT1 KTN1 L1CAM LAMTOR1 LANCL1 LANCL2 LAP3 LARP1 LASP1 LCP1 LDHA LDHB LETM1 LGALS8 LGI1 LGI3 LIMA1 LIMCH1 LIN7A LIN7B LIN7C LINGO1 LIPE LLGL1 LMNB2 LMO7 LMTK2 LMTK3 LNPK LONP1 LPCAT4 LRFN1 LRP1 LRPPRC LRRC40 LRRC47 LRRC57 LRRC59 LRRC7 LRRC73 LRRC8A LRRC8C LRRFIP1 LRRTM1 LRRTM2 LRRTM3 LRRTM4 LRSAM1 LSAMP LSM11 LY6H LYN LYNX1 LYSMD1 LZTS1 LZTS2 MACF1 MACROD1 MADD MAG MAGI2 MAGI3 MAL2 MAOA MAOB MAP1A MAP1B MAP1LC3A MAP1S MAP2 MAP2K1 MAP2K2 MAP4 MAP4K3 MAP4K4 MAP6 MAP6D1 MAP7 MAP7D1 MAP7D2 MAP9 MAPK1 MAPK3 MAPK8IP3 MAPRE1 MAPRE2 MAPRE3 MAPT MARCKSL1 MARK1 MARK2 MARK3 MARK4 MARS1 MAST3 MATN4 MBP MCCC1 MCCC2 MCU MDGA2 MDH1 MDH2 MFF MFN2 MGLL MIB2 MICAL3 MICU3 MINK1 MLC1 MLEC MLF2 MLIP MOG MOGS MPO MPP1 MPP2 MPP3 MPP7 MPRIP MRAS MSN MT-CO2 MTARC2 MTCH1 MTCH2 MTDH MTFR1L MTHFD1 MTHFD1L MTMR1 MTSS2 MTX1 MTX3 MVP MYCBP2 MYEF2 MYH10 MYH11 MYH14 MYH9 MYL12B MYL6 MYL6B MYO18A MYO1B MYO1C MYO1D MYO1E MYO1F MYO5A MYO6 NAP1L4 NAPA NAPB NAPG NAT14 NAV1 NBEA NCALD NCAM1 NCAM2 NCAN NCDN NCKAP1 NCKAP1L NCKIPSD NCLN NDEL1 NDRG1 NDRG2 NDUFA10 NDUFA12 NDUFA13 NDUFA2 NDUFA5 NDUFA6 NDUFA7 NDUFA8 NDUFA9 NDUFB10 NDUFB11 NDUFB3 NDUFB4 NDUFB6 NDUFB7 NDUFB8 NDUFB9 NDUFS1 NDUFS2 NDUFS3 NDUFS6 NDUFS7 NDUFV1 NDUFV2 NEBL NECAB2 NECAP1 NEFH NEFL NEFM NEGR1 NEO1 NF1 NFASC NGEF NHERF2 NHSL2 NHSL3 NINJ2 NIPSNAP1 NIPSNAP2 NLGN2 NLGN3 NME1 NME3 NNT NOMO1 NONO NOS1 NPEPPS NPM1 NPTN NPTX1 NRAS NRCAM NRGN NRN1 NRXN1 NRXN2 NRXN3 NSF NSFL1C NSMF NT5C1B NT5DC3 NT5E NTM NTNG2 NUDCD2 NUMB NUMBL NWD2 NYAP1 OCIAD2 OGDH OGDHL OGT OLA1 OLFM1 OLFM2 OLFM3 OMG OPA1 OPA3 OPCML OXCT1 OXR1 PA2G4 PABPC1 PABPC3 PABPC4 PACS1 PACSIN1 PACSIN2 PACSIN3 PADI2 PAG1 PAICS PAK1 PAK5 PAK6 PALM PALS2 PAM PAM16 PANX2 PARK7 PARP1 PBXIP1 PC PCBP1 PCBP2 PCCA PCDH1 PCDH10 PCDH7 PCDHA11 PCDHA4 PCDHGC5 PCLO PCMT1 PDCD6IP PDE1A PDE1B PDE2A PDE4B PDE8A PDE8B PDHA1 PDHB PDHX PDIA3 PDIA6 PDK3 PDPK1 PDXK PDXP PEA15 PEBP1 PEX10 PEX11B PEX12 PEX14 PEX2 PEX3 PEX5 PFKL PFKM PFKP PFN1 PGAM1 PGAM5 PGD PGK1 PGM2L1 PHACTR1 PHB1 PHB2 PHF24 PHGDH PHLDB1 PHYHIP PI4KA PICALM PIN1 PIP4K2A PIP4K2B PIP5K1C PITPNA PITPNM1 PITPNM2 PKM PKN1 PKP4 PLA2G4E PLCB1 PLCB4 PLCD1 PLCD3 PLCG1 PLCL2 PLD2 PLD3 PLEC PLEKHA1 PLEKHA5 PLEKHA6 PLEKHA7 PLGRKT PLLP PLP1 PLPBP PLPP3 PLXNA1 PLXNA2 PLXNA3 PLXNA4 PLXNC1 PMVK PNKD PNPLA6 POMGNT2 POR PPFIA1 PPFIA2 PPFIA3 PPFIA4 PPIA PPIB PPID PPIL1 PPL PPM1H PPP1CA PPP1CB PPP1CC PPP1R12A PPP1R12B PPP1R1B PPP1R21 PPP1R7 PPP1R9A PPP1R9B PPP2R1A PPP2R5B PPP2R5D PPP2R5E PPP3CA PPP3CB PRAF2 PRDX1 PRDX2 PRDX5 PRDX6 PREB PREX1 PRICKLE1 PRICKLE2 PRKACB PRKAR1A PRKAR1B PRKAR2A PRKAR2B PRKCA PRKCB PRKCE PRKCG PRKDC PRKG2 PRKRA PRMT5 PRMT8 PRODH PRPH PRPS1 PRR7 PRRC2A PRRC2C PRRT1 PRRT2 PSD PSD3 PSMB6 PSMC1 PSMD11 PSMD14 PSMD2 PSMD7 PTK2 PTK2B PTN PTPN11 PTPN23 PTPRD PTPRF PTPRS PTPRT PTPRZ1 PURA PURB PURG PYCR2 PYCR3 PYGB PYGM PYM1 QARS1 QDPR QKI RAB10 RAB11B RAB11FIP2 RAB11FIP5 RAB13 RAB14 RAB15 RAB18 RAB1A RAB1B RAB21 RAB35 RAB3A RAB3B RAB3C RAB3GAP1 RAB3GAP2 RAB4B RAB5A RAB5B RAB5C RAB6A RAB6B RAB7A RAB8B RAC1 RALA RALGAPA1 RALGAPB RANGAP1 RAP1A RAP1GAP RAP1GDS1 RAP2A RAP2B RAP2C RAPGEF2 RAPGEF4 RAPGEF6 RAPH1 RARS1 RASA3 RASA4 RASAL1 RASAL2 RASGRF2 RBM14 RBX1 RDH14 RDX REEP2 REEP5 RELCH REPS2 RFTN1 RGS12 RGS19 RGS20 RGS7 RGS7BP RGS8 RGS9 RHOA RHOB RHOG RHOT1 RHOT2 RIC8A RIMBP2 RIMS1 RIMS2 RIMS4 RIN1 RMC1 RMDN3 RNF11 ROBO2 ROCK1 ROCK2 ROGDI RP2 RPH3A RPL10 RPL10A RPL11 RPL12 RPL13 RPL13A RPL14 RPL17 RPL18A RPL19 RPL21 RPL23 RPL23A RPL24 RPL26 RPL27 RPL27A RPL28 RPL29 RPL3 RPL30 RPL31 RPL32 RPL34 RPL35 RPL35A RPL36 RPL38 RPL4 RPL5 RPL6 RPL7 RPL7A RPL8 RPL9 RPLP0 RPLP2 RPN1 RPN2 RPS10 RPS11 RPS13 RPS14 RPS15 RPS15A RPS16 RPS17 RPS18 RPS19 RPS2 RPS20 RPS23 RPS24 RPS25 RPS27 RPS28 RPS3 RPS3A RPS4X RPS5 RPS6 RPS8 RPS9 RPSA RRAS2 RRBP1 RTCB RTN1 RTN3 RTN4 RTN4R RTN4RL2 RUFY3 RYR2 RYR3 S1PR1 SACM1L SACS SAMM50 SAR1A SARM1 SARS1 SBF1 SBF2 SCAI SCCPDH SCD5 SCFD1 SCIN SCN2A SCN2B SCRIB SCRN1 SDCBP SDHB SEC13 SEC14L2 SEC22B SEC23A SEC24C SEC31A SEC61A2 SEC61B SEMA7A SEPTIN1 SEPTIN10 SEPTIN11 SEPTIN2 SEPTIN3 SEPTIN4 SEPTIN5 SEPTIN6 SEPTIN7 SEPTIN8 SEPTIN9 SERBP1 SESTD1 SFN SFPQ SFXN1 SFXN3 SFXN5 SGCD SGIP1 SGSM1 SH3GL1 SH3GL2 SH3GL3 SH3GLB2 SH3KBP1 SH3PXD2A SHANK1 SHANK2 SHANK3 SHFL SHISA6 SHISA7 SHMT2 SHTN1 SIPA1L1 SIPA1L2 SIRPA SIRT2 SKIC2 SKIC3 SKP1 SLAIN2 SLC12A2 SLC12A5 SLC17A7 SLC1A2 SLC1A3 SLC25A1 SLC25A11 SLC25A12 SLC25A13 SLC25A18 SLC25A22 SLC25A3 SLC25A31 SLC25A4 SLC25A46 SLC25A5 SLC25A6 SLC27A1 SLC27A4 SLC2A1 SLC3A2 SLC4A1 SLC4A10 SLC4A4 SLC4A7 SLC6A1 SLC7A11 SLC8A2 SLIRP SLK SMC1A SMPD3 SNAP23 SNAP25 SNAP47 SNAP91 SND1 SNPH SNTA1 SNTB1 SNTB2 SNX1 SNX12 SNX2 SNX27 SNX3 SNX4 SNX5 SNX6 SNX9 SORBS1 SORBS2 SORCS2 SPATA2L SPECC1 SPEG SPHKAP SPIRE1 SPTAN1 SPTB SPTBN1 SPTBN2 SPTBN4 SRC SRCIN1 SRGAP3 SRI SRPK2 SRPRA SRPRB SSBP1 SSR3 SST STAT1 STIP1 STK32C STK38L STK39 STOM STOML2 STRAP STRN STRN3 STRN4 STUB1 STUM STX12 STX16 STX1A STX1B STX4 STX6 STX7 STXBP1 STXBP3 STXBP5 SUCLA2 SUCLG1 SV2A SVIP SYBU SYN1 SYN2 SYN3 SYNCRIP SYNE1 SYNGAP1 SYNGR3 SYNJ1 SYNM SYNPO SYP SYT1 SYT11 SYT2 SYT3 SYT5 SYT7 TACC1 TAGLN2 TAGLN3 TALDO1 TAMALIN TAMM41 TAOK1 TAOK2 TARS3 TBC1D10B TBC1D17 TBC1D24 TBCB TBCD TBK1 TBL2 TCP1 TCP11L1 TDRKH TENM4 TFAM THEM6 THSD7A THY1 TIMM13 TIMM29 TIMM44 TIMM50 TJP1 TJP2 TKT TLN1 TLN2 TMCO1 TMED10 TMEM109 TMEM121B TMEM126A TMEM132B TMEM163 TMEM214 TMEM245 TMEM256 TMEM35A TMEM63B TMOD1 TMOD2 TMX2 TNC TNPO1 TNR TOLLIP TOM1 TOM1L2 TOMM20 TOMM34 TOMM40L TOMM70 TP53I11 TPGS1 TPI1 TPM1 TPM3 TPM4 TPP1 TPPP TRAF3 TRAP1 TRAPPC14 TRAPPC3 TRAPPC9 TRIM2 TRIM3 TRIM32 TRIM46 TRIO TRPV2 TSC2 TSC22D4 TSG101 TTC7B TUBA1A TUBA1B TUBA4A TUBB TUBB2A TUBB2B TUBB3 TUBB4A TUBB4B TUBG1 TUBG2 TUFM TUSC3 TWF1 TXNL1 UBA1 UBASH3B UBC UBE2M UBE2N UBE2V2 UBE3B UBE3C UBE4A UBL4A UBR4 UBXN6 UCHL1 UFL1 UGP2 UNC13A UNC13B UNC13C UPF1 UQCRB UQCRC1 UQCRC2 UQCRFS1 USO1 USP14 USP15 USP31 USP5 USP9X VAC14 VAMP1 VAMP2 VAMP3 VANGL2 VAPA VAPB VARS1 VAT1 VCAN VCL VCP VCPIP1 VDAC1 VDAC2 VDAC3 VGF VIM VPS11 VPS13A VPS16 VPS18 VPS29 VPS33A VPS35 VPS39 VPS41 VPS45 VPS4A VPS51 VPS52 VPS53 VPS8 VPS9D1 VSNL1 VTA1 VTI1A VTI1B WASF1 WASF2 WASF3 WASHC4 WASHC5 WASL WDR1 WDR20 WDR37 WDR47 WDR48 WDR7 WDR91 WFS1 WIPF2 WIPF3 WNK1 WNK2 WWP1 XPO1 XPO7 YARS1 YES1 YKT6 YTHDC2 YTHDF1 YTHDF2 YTHDF3 YWHAB YWHAE YWHAG YWHAH YWHAQ YWHAZ ZC2HC1A ZDHHC8 ZFPL1 ZNF365
Column: mmc3.xlsx-Supplemental_Table_2-Unnamed_5
Caption: human show that 87% (92 of 107) of Arc-interacting proteins were conserved between species (**Table S2**)  Table S2. The Human Arc Proteome, Related to Figure 2

Paper: PMC5656750
